Paper: PMC8499695
Source: Rummagene, which extracts columns of genes from supplementary tables. Genes are given as human symbols even where the study used another organism, and not in the table's order.

Column: Table_1.docx-0-Fusion_transcripts
Caption: deleterious mutation in TP53 gene (FusionPlex RNA CTL_V6, Archerdx; list of covered genes in **Supplementary Table 1**)  Click here for additional data file
Genes (18): ALK AXL BRAF CCND1 EGFR FGFR1 FGFR2 FGFR3 MAP2K1 MET NRG1 NTRK1 NTRK2 NTRK3 PPARG RAF1 RET ROS1

Column: Table_1.docx-0-Expression
Caption: deleterious mutation in TP53 gene (FusionPlex RNA CTL_V6, Archerdx; list of covered genes in **Supplementary Table 1**)  Click here for additional data file
Genes (13): ALK CCND1 EGFR ERBB2 FGFR1 FGFR2 FGFR3 MET NTRK1 NTRK2 NTRK3 RET ROS1
